Gene lists read by software from the paper's tables and supplementary files (Rummagene). Names were converted to human gene symbols, whatever the organism studied; row order is not kept.

Genes (18): ATAD5, C1QTNF3, CDCP1, ELL2, F2, GCK, GDNF, GNAL, IFNG, IGFBP3, LHX2, LVRN, MET, RECK, UGT2B17, UNC13A, XKR4, ZNF367
Column: medi-105-e46833.nxml-Table_4-Gene_symbol

Genes (527): AASDHPPT, ABCC6, ACACA, ACADL, ACTR3B, ACTR3C, ACVR2B, ADM, ADO, AFF2, AGFG1, AGO2, AKT1, ANG, ANKFY1, ANKRD52, AOPEP, AP2M1, APCDD1, APH1A, AQP3, ARID3B, ARL2, ARL4A, ARL8A, ARMCX3, ARPIN, ARSK, ASB16, ATAD5, ATG10, ATL2, ATP5MC3, ATP5MF-PTCD1, ATXN1, ATXN3, B4GALT7, BAG4, BAG5, BBC3, BBS4, BCL6, BLCAP, BMP2, BOLA1, BRPF1, C1QTNF3, C22orf39, C5orf15, CACNA1A, CALM1, CALM3, CAMSAP1, CANX, CASKIN2, CASP3, CBX3, CCDC117, CCDC38, CCDC80, CCNB1, CCND2, CCSAP, CD276, CD3D, CDC27, CDCP1, CDH11, CDK6, CDKN1A, CDR2L, CEP104, CFAP97D1, CHMP1B, CHST12, CKAP4, CLASP1, CLTC, CNNM4, COPS4, COTL1, COX18, CPEB4, CPT1A, CPT1B, CRCP, CREB3L2, CRK, CRTC1, CSDE1, CSK, CTNNB1, CTNND1, CTTN, CYB561D1, CYP4A11, CYP4A22, DAD1, DAGLA, DCAF5, DCK, DCTN6, DDOST, DDX11, DDX19A, DGAT2L6, DHX33, DIAPH1, DICER1, DIDO1, DRD1, DSE, DSEL, DSN1, DST, DYNC1H1, DYRK2, EAF1, EFNA1, EFR3B, EHD3, EIF1AX, ELF2, ELL, ELL2, ENTPD5, EPSTI1, ERCC1, EXOC8, EXOSC2, F2, F7, FADS6, FAM151B, FAM199X, FCHO2, FEM1A, FGA, FGB, FGF19, FGG, FLCN, FMR1, FNIP1, FOXH1, FOXM1, FOXN3, FOXO1, FOXRED2, FRAT1, FUT1, FXYD1, FXYD6, FZR1, G3BP2, G6PC2, G6PD, GAB1, GADD45A, GALM, GARRE1, GCK, GDI1, GDNF, GIGYF1, GINS3, GIPC1, GLI2, GNAL, GNL3L, GPR146, GPR173, GPR176, GRAMD2B, GRK2, GSK3B, GSKIP, GUCD1, H3C7, H3C8, HAPSTR1, HAUS5, HCAR2, HCFC1, HERC2, HERPUD1, HES2, HLA-B, HMGA2, HMGCLL1, HNRNPA1, HNRNPA1L2, HNRNPR, HOXC6, HRAS, HSP90AB1, HSPA13, HSPE1-MOB4, IFNG, IFNGR2, IGFBP3, IL15RA, IMP4, IRAK4, ITM2C, ITPA, KANK2, KCNA6, KCNN1, KCTD15, KDM4C, KIAA1958, KIF5C, KLF13, KLHDC10, KLHL3, KLK2, KMT2A, KMT5A, KPNA4, LAX1, LCLAT1, LGALS8, LHX2, LIN28A, LINGO2, LMNB2, LMO4, LRSAM1, LSG1, LVRN, LY6E, LY6K, LZTR1, MAFK, MALT1, MAP2K2, MAP2K3, MAP3K8, MAPK4, MAPKAPK5, MAPRE2, MDK, MDM2, MED10, MEF2D, MET, METTL21A, MEX3A, MFRP, MGAT4A, MGMT, MIDEAS, MIF, MINDY2, MIOX, MMP13, MOB3B, MOB4, MPLKIP, MRM2, MRPL12, MRPS16, MRPS18C, MSANTD3, MSH6, MSL2, MTCL1, MTF2, MTG2, MTHFD2, MTMR7, MTOR, MTPN, MXD1, MYO3A, NACC1, NBEA, NETO2, NEXMIF, NF1, NFASC, NFIA, NFIB, NFIC, NFIX, NHLRC3, NHS, NLK, NOAZFP, NOL4L, NR2F2, NR3C1, NRIP3, NSUN4, NUCKS1, NUDT3, NUFIP2, NUP210, NYAP2, ORAI2, OTUD5, OTULINL, PARM1, PARVB, PCBP1, PCNX2, PDE12, PDE7A, PEA15, PEAR1, PEBP1, PFKFB2, PHF10, PHF19, PIK3CG, PLEKHA3, PLEKHA8, PLSCR4, PNMA2, PNPO, PNPT1, POLR2E, POTEM, PPHLN1, PPM1A, PPP2R2A, PPP3R1, PPTC7, PRDM1, PRNP, PRPF38A, PRPF8, PTCD1, PTEN, PTGDR, PTHLH, PTP4A2, PYGO2, RAB17, RAB3C, RAB3IP, RAB5IF, RAB6A, RAB7A, RAD54L2, RAF1, RAPH1, RASGRP3, RBCK1, RBM39, RDX, RECK, RECQL, RETSAT, RFWD3, RGMA, RHOA, RICTOR, RNASEL, RNF121, RNF141, RNF185, RNF38, RNF40, RPAP2, RPL14, RPLP0, RPS24, RREB1, RRP36, RSU1, RTL10, S100A16, SAP30, SAR1B, SCAMP4, SCN7A, SCNM1, SEC14L4, SEC31A, SEC62, SECISBP2L, SEMA4G, SENP8, SEPTIN7, SERGEF, SERPINB9, SESN3, SETBP1, SETD1B, SF3B1, SF3B3, SFMBT2, SFRP1, SGCD, SGPL1, SH3PXD2A, SIX5, SKI, SLAIN2, SLBP, SLC10A7, SLC25A46, SLC26A7, SLC29A1, SLC38A7, SLC3A1, SLC6A8, SLC7A1, SLC9A3, SLIT1, SMC3, SMO, SMURF2, SNRPD3, SOX12, SP110, SPA17, SPART, SPATA6, SPIC, SPRED3, SPRY4, SRCAP, SRP54, STAG2, STT3A, SYNJ2, SYT13, TBL1XR1, TCEAL1, TCF3, TENT5A, TERF2, TGFBR2, TGM2, TGOLN2, TIMCC, TM4SF1, TMED4, TMEM209, TMEM239, TMEM54, TMPO, TMPRSS12, TNFAIP8, TNRC6A, TNRC6B, TOP1, TRAF1, TRAF7, TRIM44, TRIOBP, TRMT13, TRPV2, TSPAN3, TSPYL1, TULP3, TXNRD1, UBB, UBE2D1, UBLCP1, UFL1, UGT2B17, UNC13A, UQCRFS1, USP35, USP46, VAMP3, VEZF1, VGLL4, VKORC1L1, VN1R1, VPS8, WASF2, WDPCP, WDR75, WDR82, XBP1, XKR4, XPO1, XPR1, XRCC3, YAF2, YBX1, YIPF4, YWHAE, YWHAZ, ZAP70, ZBTB20, ZBTB22, ZBTB46, ZBTB47, ZBTB7A, ZBTB8B, ZC3H12B, ZCCHC14, ZEB1, ZER1, ZFAND4, ZFHX4, ZFP14, ZFP36L1, ZFX, ZKSCAN5, ZMAT3, ZNF207, ZNF224, ZNF236, ZNF251, ZNF264, ZNF318, ZNF329, ZNF367, ZNF460, ZNF561, ZNF584, ZNF652, ZNF726, ZNF764, ZNF8, ZNF860, ZNG1F, ZSWIM9, ZWINT, ZZZ3
Column: medi-105-e46833-s001.xlsx-mir2gene-Unnamed_2

Genes (16): ACADL, BBC3, CDH11, F2, FXYD1, FXYD6, GPR146, GPR176, LINGO2, LMNB2, MAPK4, NETO2, RECK, SETBP1, SFRP1, ZNF367
Column: medi-105-e46833-s001.xlsx-预后相关的差异表的候选基因-Table_S7_Univariate_Cox_regression_analysis_identified_causal_miRNAs_targets_that_associated_with_prognosis

Paper: PMC12778131
